Paper: PMC11563578
Gene lists read by software from the paper's tables and supplementary files (Rummagene). Names were converted to human gene symbols, whatever the organism studied; row order is not kept.

Column: elife-99809-fig1-data2.xlsx-RPA2HfH_intra-subunit1; elife-99809-fig1-data2.xlsx-RPA2HfH_intra-subunit2
Genes (10): POLR1C, POLR1G, POLR1D, POLR2F, POLR2E, RPA1, POLR1E, RPA2, POLR1F, POLR2L

Column: elife-99809-fig1-data3.xlsx-RPA2HFH_inter-subunit1
Genes (8): POLR1C, POLR1E, POLR1D, POLR2E, POLR2L, RPA2, POLR2K, RPA1

Column: elife-99809-fig1-data3.xlsx-RPA2HFH_inter-subunit2
Genes (10): POLR2K, RPA2, POLR2L, POLR2F, RPA1, POLR2E, POLR1G, POLR1E, POLR1F, POLR1C

Column: elife-99809-supp1.xlsx-Interlinks_Exp_I-subunit1; elife-99809-supp1.xlsx-Interlinks_Exp_I-subunit2; elife-99809-supp1.xlsx-Interlinks_Exp_II-subunit1; elife-99809-supp1.xlsx-Interlinks_Exp_II-subunit2; elife-99809-supp1.xlsx-Monolinks_Exp_I-Protein; and 1 more
Genes (12): POLR2J, POLR2G, POLR2L, POLR2C, POLR2E, POLR2H, POLR2D, POLR2B, POLR2A, POLR2I, POLR2K, POLR2F

Column: elife-99809-supp1.xlsx-Intralinks_Exp_I-subunit1; elife-99809-supp1.xlsx-Intralinks_Exp_I-subunit2
Genes (10): POLR2E, POLR2D, POLR2J, POLR2K, POLR2B, POLR2L, POLR2F, POLR2C, POLR2A, POLR2H

Column: elife-99809-supp1.xlsx-Intralink_Exp_II-subunit1; elife-99809-supp1.xlsx-Intralink_Exp_II-subunit2
Genes (7): POLR2K, POLR2A, POLR2E, POLR2B, POLR2F, POLR2L, POLR2J
